Paper: PMC4785535
Source: Rummagene, which extracts columns of genes from supplementary tables. Genes are given as human symbols even where the study used another organism, and not in the table's order.

Column: hgv201548-s1.xls-Table_S1-Unnamed_1
Caption: software (Illumina) as described previously.27 As a result, 20 variants were considered as candidates (**Supplementary Table S1**)  Click here for additional data file
Genes (19): C8B, CACNA1A, CCL26, CHRNA9, CYP2D6, EPHB2, FURIN, GNAS, IQGAP1, JMJD1C, MYH13, NEFH, NPC1, OBSCN, PLA2G6, PLEC, SLC28A2, SPATA31C1, SYNE2
